Paper: PMC9035239
Gene lists read by software from the paper's tables and supplementary files (Rummagene). Names were converted to human gene symbols, whatever the organism studied; row order is not kept.

Column: 12920_2022_Article_1245.nxml--Gene
Caption: temporal cortex region in the Mayo clinic cohort. Out of 32 genes, we identified **1**  List of genes with significant differential expression levels between AD and normal brains in the temporal cortex regionCCDC86CUZD1FOSBPODXL2PPP1R13LPRPF19PSD2PTK2BRGS2SLC15A3
Genes (10): CCDC86 CUZD1 FOSB PODXL2 PPP1R13L PRPF19 PSD2 PTK2B RGS2 SLC15A3
